Source: Rummagene, which extracts columns of genes from supplementary tables. Genes are given as human symbols even where the study used another organism, and not in the table's order.

Genes (9): F11R, DDIT3, CDH5, S100A10, TJP1, BLOC1S1, CLDN5, C3, OCLN
Column: 12974_2025_3467_MOESM6_ESM.pdf-0-Unnamed_0

Paper: PMC12107840
